Gene lists read by software from the paper's tables and supplementary files (Rummagene). Names were converted to human gene symbols, whatever the organism studied; row order is not kept.

Genes (18): RPS20, RPS19, RPS28, RPS16, RPS15, RPS29, RPS24, RPS13, RPS23, RPS17, RPS21, RPS26, RPS25, FAU, PSMD1, RPS27, RPS18, RPS5
Column: 12884_2024_6439_MOESM3_ESM.docx-0-

Paper: PMC11007880
